Paper: PMC7002664
Gene lists read by software from the paper's tables and supplementary files (Rummagene). Names were converted to human gene symbols, whatever the organism studied; row order is not kept.

Column: 41467_2020_14491_MOESM4_ESM.xlsx-2e-Figure_2e_correlation_Tet_hammerhead_Beilstein_literature_-_NGS_data
Genes (5): KRT14, KRT18, KRT19, KRT20, KRT5
